Source: Rummagene, which extracts columns of genes from supplementary tables. Genes are given as human symbols even where the study used another organism, and not in the table's order.

Genes (9): RPS13, RPS15, RPS17, RPS19, RPS20, RPS21, RPS23, RPS24, RPS5
Column: es4c03868_si_001.pdf-0-Page

Paper: PMC11580174
